Gene lists read by software from the paper's tables and supplementary files (Rummagene). Names were converted to human gene symbols, whatever the organism studied; row order is not kept.

Genes (7): PKP2, SACK1A, GAPDH, DKK1, ADM, CDKN3, MS4A1
Column: v1.xml-Table_1-Gene

Paper: PMC13501256
